Paper: PMC12305237
Source: Rummagene, which extracts columns of genes from supplementary tables. Genes are given as human symbols even where the study used another organism, and not in the table's order.

Column: mmc3.xlsx-Proteins-Gene_Symbol
Genes (322): GAPDH, PCBP1, CACYBP, RPL23A, HSD17B10, TXNDC12, HADH, RPS14, IGL, GRM2, DHX9, LGALS3BP, RPS3A, FBXO22, IDH3B, RPS4X, FKBP3, SLC25A3, KRT8, ALB, AHSA1, HNRNPM, HMGB1, HSP90AB1, PPIF, ENO1, PDIA4, HSP90AA1, DDOST, GDI2, KRT2, CSRP2, KRT14, NME1, GRN, AIFM1, GLUD1, CALM3, LRRC59, MTHFD1, MTHFD2, CLTC, RPS25, TSFM, SCP2, RPS29, PTGES3, FHL3, BSG, RPL4, ANXA2, ECHS1, APEX1, HLA-C, HNRNPA0, PEBP1, MCM5, SLC1A5, EZR, TKT, PTBP1, HSPA8, LRPAP1, RPS27A, ATAD3A, KRT6B, RPL26, ALDOA, COXFA4, ACP1, GOT2, PA2G4, EEF2, SFPQ, CBR1, PPIB, PRDX3, RPS8, ANXA6, RBM3, BLVRB, NGLY1, EEF1G, ETFA, RACK1, HNRNPA3, PPA2, LGALS3, ACTC1, RPS18, NUDC, RPS24, FARSB, RPL15, UBE2D3, RPS10, TAGLN2, GPI, MATR3, MYH14, ACO2, MYL12B, PDIA6, RPS5, SUCLG1, RPN1, RPL27, PGAM1, CNBP, ACTN4, OAT, RPL12, ALDH1B1, HSPA1B, H2BC11, MYH9, HNRNPA1, RPS2, MT-CO2, FASN, ALYREF, PRDX1, HNRNPU, ATP1A1, ERP29, EEF1B2, RPS11, RPS23, RPSA, PIN4, IGK, PRDX2, PRDX6, PCBP2, RPL7, MYH10, PGRMC1, KRT6A, SDHB, CYCS, EIF4A1, GLA, KRT9, HSPD1, PPA1, PDIA3, TUBB4B, TPI1, EIF5A, PARK7, RPL6, RPL13, RPL3, RPLP0, TUBA1A, RPS27, SKP1, MDH2, DYNLL1, ARF6, RPL38, RAB18, HNRNPAB, SUB1, SERPINA1, RPL18, RPS13, RPS15A, HNRNPH1, DNAJA1, FHL1, IDI1, NDUFS2, DNAJB11, NONO, U2AF2, RPL24, PCMT1, HNRNPK, POLDIP3, IDH3A, ARF4, TXNDC5, SERPINH1, KHDRBS1, RPL27A, H1-3, CCT5, MYL6, CCT4, RPL17, CSK, LDHA, HSPA5, TUBB2A, UCHL1, SERBP1, RCC2, H2BC12, GPX4, RPS7, RPL28, CKB, KRT5, EDF1, HMGB2, ATP5F1A, GMPS, ATP2A2, TUBB, TUBA4A, DDX39B, PDHA1, RPL10, HNRNPC, RPLP2, RPL7A, IGF2BP1, TAF15, ACAA2, MSN, CCT8, HNRNPA2B1, PCNA, RPS3, RPS21, DDX17, RPL18A, HTR2A, ATP5F1C, HNRNPD, DDX5, RPL23, ELOB, PARP1, RPL10A, PGK1, SOD2, NDUFA8, RANBP1, HPRT1, TPM3, HSPA9, DSTN, RPL21, PFN1, FKBP4, ACOT13, DDX3X, RPS16, SOD1, KRT10, ACTB, LDHB, TUBB4A, CCT2, NUCLEOLIN, BCAR1, UBE2L3, DDB1, RPS19, PLD3, CFL1, PRDX4, ETFB, PABPC1, HSD17B4, ATP5F1B, KRT1, TUBB3, AK2, ECI2, RPS9, SHMT2, PKM, TACO1, IMPDH2, CANX, FLNA, MIF, SDHA, EEF1A1, PABPC4, RPS28, GTF2I, DBI, MCM7, HSPE1, TIMM50, RPS12, PPIA, ARF3, CS, HEXB, FUS, HINT1, EWSR1, DNAJA3, NPM1, FKBP1A, RPL8, UBE2N, HSP90B1, SSBP1, SSR4, RPS20, ECH1, GRM3, RAN, ALDH18A1, TRAP1, DNAJA2, ELOC, SLC25A6, GART, HDAC2, SLC25A5, ESD, P4HB, TXN, RCN2, MCM3
